Gene lists read by software from the paper's tables and supplementary files (Rummagene). Names were converted to human gene symbols, whatever the organism studied; row order is not kept.

Genes (335): CHIT1, BATF, VANGL1, CD3D, HES4, TNFRSF12A, KNL1, WNT4, FMN1, PGGHG, CYP4Z1, CEBPD, MUC5B, SFRP2, GADD45B, RPS9, SPTSSB, SUSD3, TBC1D8B, CCL19, RPS15, NDN, ARHGAP45, DOCK7, MAOB, ENTPD5, REL, KCNJ3, ASPM, SLC1A2, RPL13, DEGS2, ARHGAP5, CCDC78, JAML, GGT5, PPP1R1B, RPS19, INAFM1, RHPN1, PWWP3B, SEC24D, RASAL3, ASH1L, KIF1A, EDEM3, RBP1, RPL28, C1R, HTRA1, TNFRSF4, ANOS1, H1-10, PTN, CNOT1, HOOK1, SLC9A2, CLEC11A, HLA-DQB1, MRPL12, USP34, CD52, KLK4, GZMM, PGR, ARFGEF3, SERPINA5, COBL, PTPRT, ECT2, LGALS1, HOXC13, SPHK1, CEP295, KIFC2, SCNN1D, PEX5L, TGFB1I1, ARL4D, NNMT, GRIA2, ACAP1, RPLP2, GADD45GIP1, HEXD, LIMD2, IFITM3, RNF169, COL6A2, PGM3, CD7, ETNK2, CDC42EP5, ZBTB41, ARHGAP4, SECISBP2L, TRIM36, NDUFA11, SEC24C, CYP4F8, CEACAM6, CD3E, CPNE7, CPD, ARHGAP40, BMPR1B, SHPRH, GSDMD, PDLIM7, KRT15, ADRA2A, IER2, PLEKHA4, HIC1, APOD, SLC30A8, KRT5, PDLIM4, NGFR, WDR86, ZBTB16, MED13, CTXN1, TPM2, AREG, PLAAT4, ANLN, GRP, NOP53, COPA, RCN3, SLC2A10, HSPA13, IGFBP6, BST2, GPD2, CLDN5, KDELR3, GOLGA4, RAI2, DNAJC6, ZNF428, TWIST2, IRX1, MEGF6, CORO1A, SEC14L2, NME3, PHLDA3, NRIP1, BMERB1, DPT, CEACAM5, DENND1B, SACK1B, CCDC186, FST, RO60, SUCO, MIB2, AARD, STC2, NKD2, GAS6, NEXMIF, COL16A1, SMC4, HLTF, LMAN1, ZNF688, CMTM4, SYT13, USO1, EIF2AK3, ASAP2, CILP, KRT17, ID1, CPXM1, DENND4C, SAA1, COL7A1, MATK, CORO6, ATP1A1, COL6A1, SHISA2, UBE4A, SCGB3A1, EMILIN1, FABP4, RRAD, ATP5F1D, SHANK2, COL17A1, CCDC88B, GALNT7, SEC24A, SCARF2, ZAP70, GALNT3, PNMT, LOXL1, PYCARD, CCL21, TFAP2B, SEPTIN1, CYBA, HK2, EPCAM, CITED4, NFAT5, ID3, TSPAN4, PRRX2, TWIST1, GPR180, ADAM33, ACKR1, TCF7, NOMO2, CROCC, USP37, RPL35, APOBR, RASGRP2, CYP4F22, FSTL3, ZNF205, CPB1, WNK4, KLHL11, APOOL, IFFO1, CNN1, RIMKLA, BMP7, DYNC1LI2, NOXA1, PCYOX1, CCDC124, KIF21A, ELN, RPS28, CXCL14, RAPH1, ANKS3, PLD4, MSC, NOMO3, MFAP4, CCDC85B, TPSAB1, ME1, CDH1, REX1BD, TP63, COL1A1, MIGA1, SELENOI, HTRA3, EBF4, PHYHD1, RARRES2, TPSB2, LMBRD2, GADD45G, SLC7A11, SCRN2, ARFGEF2, ENPP5, HMGCS1, SNCG, ISLR, QTRT1, LRP2, ZNF219, PLAC9, HAGHL, APOE, PALM, PLIN1, CAVIN3, CCDC12, UHMK1, TMEM178B, SPIRE1, PODNL1, LSP1, TBC1D10C, NBEAL1, JOSD2, NAT14, PAXX, MMP2, HLA-DPB1, PGLYRP2, ATP13A3, CERS6, TAMALIN, KRT14, CILP2, CFD, ANTKMT, LTB, APAF1, G0S2, MXRA8, PCOLCE, METRN, ENPP4, AKAP9, GALNT16, CCN5, NBL1, KRT7, PLIN4, ZNF770, TEDC1, RPL36, PTPRN2, PRKAA2, TCIM, C1QTNF1, CLIC6, COMP, NUCB2, LYL1, CXCL13, PSTPIP1, DHRS2, STRN, ADH1B, BBC3, CCDC8
Column: DataSheet1.docx-0-Symbol

Paper: PMC11633769
